Paper: PMC7281817
Source: Rummagene, which extracts columns of genes from supplementary tables. Genes are given as human symbols even where the study used another organism, and not in the table's order.

Column: MI2020-1937387.nxml--Gene
Caption: in our experiment were designed by Primer 5.0 according to the pig gene sequence (**Table 2**)  Primers used in this experiment. F: forward; R: reverseAMPK1ZO-1OccludinAQP1AQP3AQP4AQP5AQP7AQP8AQP10AQP11β-ActinGAPDHIL-6IL-8TNF-α
Genes (11): AQP10, AQP4, AQP5, IL6, TJP1, GAPDH, AQP11, AQP7, AQP1, AQP8, AQP3
